Gene lists read by software from the paper's tables and supplementary files (Rummagene). Names were converted to human gene symbols, whatever the organism studied; row order is not kept.

Genes (8): CCL3, IL11, IL18, IL4, IL6, MMP9, OSM, TNFSF11
Column: main.nxml--Cytokine
Caption: secreted pro-angiogenic and mitogenic factors synergistically determine the quality and structure of bone (see **Table 1**)  The cytokines secreted by macrophages and their functionsRANKLTNF-αIFN-γPDGFVEGFbFGFMMP-9CCL3CXCL10CXCL12IL-1βIL-4IL-6OSMIL-11IL-18

Paper: PMC7451865
